Paper: PMC9927103
Gene lists read by software from the paper's tables and supplementary files (Rummagene). Names were converted to human gene symbols, whatever the organism studied; row order is not kept.

Column: spectrum.02502-22-s0002.xlsx-Sheet1-Gene_Protein_Name
Genes (44): ACSL4, ADD1, ANXA1, ANXA6, ATIC, BCLAF1, CAD, CCDC102A, CCT2, CCT4, CCT6A, CCT8, CFL1, DDB1, DDX3X, DHX15, DHX9, DYNC1H1, FSCN1, IQGAP2, KPNB1, LRCH4, MPRIP, MYO6, NONO, P4HB, PFKL, PLEC, PRPF8, RBM14, RPL7A, RPS8, RUVBL1, SCIN, SEMA7A, SF3B3, SNRNP200, SYNCRIP, TARS1, TCP1, TJP2, TKT, UBA1, WDR1
